Source: Rummagene, which extracts columns of genes from supplementary tables. Genes are given as human symbols even where the study used another organism, and not in the table's order.

Genes (74): LTA, IL13, PTGDR2, IL1R1, TGFB3, CSF2, IL6R, CD80, NFATC1, PCGF2, STAT4, IL12RB2, SLC11A1, FASLG, IL7, CCR3, IL13RA1, IL2, IL2RA, EBI3, GATA3, CD28, IL18R1, MAF, VEGFA, TLR4, CD27, CCR5, CXCR3, TYK2, CEBPB, CREBBP, ICOS, TNF, IL10, CCL5, BCL6, SPP1, IL24, JAK2, MAPK8, IL15, HAVCR2, IRF1, LAG3, TNFRSF9, LAT, CTLA4, TBX21, TNFSF4, IL7R, SOCS5, TLR6, CCL7, STAT6, IL6, NFATC2, IL18, JAK1, STAT1, CD40LG, CD86, SOCS1, YY1, IL4R, GFI1, IRF4, PTPRC, CD4, CCR4, IL27RA, IL5, CCR2, IFNG
Column: pone.0141793.s010.docx-0-Gene_name
Caption: was not altered in either the unstimulated or stimulated HD samples (complete data in **S7**)  Complete list of expression changes observed in unstimulated HD helper T lymphocytes compared to controls.Data presented as fold change calculated from ΔΔ-CT values, unpaired two-tailed t-test used as statistical method.(DOCX)  Click here for additional data file

Genes (81): STAT1, TLR6, IL18, IL13, IL6, IL9, IL10, CD4, STAT4, CCR3, TBX21, VEGFA, FASLG, TNFRSF9, IRF4, EBI3, LAG3, GATA3, IL4, IL1R1, MAF, IL33R, SLC11A1, CCR4, MAPK8, CD27, STAT6, HAVCR2, PTGDR2, TNFSF4, CCL7, SOCS5, ICOS, CD28, CREBBP, IL27, TNFRSF8, IL12RB2, TYK2, IL7, CCR5, IL5, JAK2, IL6R, IL24, CXCR3, NFATC2, SOCS1, IL2RA, IL13RA1, NFATC1, TGFB3, BCL6, PTPRC, CEBPB, CD40LG, TLR4, IL2, CD86, IL27RA, PCGF2, JAK1, CCL5, IRF1, SPP1, IL7R, IFNG, YY1, LTA, CTLA4, IL4R, CCR2, IL3, GFI1, IL15, CD80, CSF2, IL18R1, TNF, LAT, IL12B
Column: pone.0141793.s011.docx-0-Gene_name
Caption: altered in either the unstimulated or stimulated HD samples (complete data in S7 and **S8**)  Complete list of expression changes observed in stimulated HD helper T lymphocytes compared to controls.Data presented as fold change calculated from ΔΔ-CT values, unpaired two-tailed t-test used as statistical method.(DOCX)  Click here for additional data file

Paper: PMC4631523
